Paper: PMC13737147
Gene lists read by software from the paper's tables and supplementary files (Rummagene). Names were converted to human gene symbols, whatever the organism studied; row order is not kept.

Column: 41467_2026_78216_MOESM4_ESM.xlsx-Supplementary_Fig_11-Unnamed_10
Genes (5): UQCRC2, TOMM40, NDUFB8, MT-CO1, SDHB
